Source: Rummagene, which extracts columns of genes from supplementary tables. Genes are given as human symbols even where the study used another organism, and not in the table's order.

Genes (1873): AMBRA1, CRH, STK25, SMAD1, SNRPD1, FASLG, CDC25A, EXOC7, CCNA1, TICAM1, GATA1, ASIC1, MED16, FANCF, CEBPA, TACR2, MCM10, PROX1, KCNA4, RNF14, SNTB2, PRELP, DAXX, RHOJ, EZR, COPS2, PAK2, ZHX2, RAD51D, STX4, LIN7C, NPR3, NDC80, NFKB2, SYNCRIP, AXIN2, CASP9, RAD23A, ACTN1, ZNRF1, TRIM17, RAF1, GLI1, EFNA5, ASF1B, TGFBR3, KNG1, POLR2L, CLNS1A, CHMP4B, FBXO7, PSMD6, COPE, HIF1A, DTL, MAPK12, ATP2B4, TEAD4, RIBC2, PSMA3, RBP1, IL2RB, NCOA6, ARID4B, F10, ZNF250, MED20, CDK8, SAP130, KHDRBS3, PLCG1, COL3A1, NGFR, HNRNPK, BBC3, STX5, ACTB, ITPR1, BARD1, DUSP10, HDAC2, MED14, DOK2, MST1R, TGFBR1, AR, KTN1, GPSM2, GNAO1, SF3A2, ACTL6A, SERPINB9, SYT1, MNAT1, HTR1A, ADRA2C, PI3, GATA2, EIF3A, GGA3, PSMC2, PGR, ERCC3, CTR9, GNA13, DDB2, AGTR1, POLR3C, SNRNP70, CRYAB, JAK2, KCNJ4, REST, PRPF8, CLOCK, PPP1R9B, ID1, RHOD, NFKB1, SLN, DCAF5, ARPC1B, CRCT1, CYBA, FLNA, POLR1G, TGFBR2, HOXB6, TAP1, MED26, CHP2, SCN5A, SAP30, TEK, AFDN, REL, FYN, ADRA2B, DEDD, BET1L, RHOXF2, CD3E, ZNRF2, NUDT18, IL18, UBA52, FBXW2, LCK, MID2, IFNAR1, COL7A1, YWHAE, SIT1, TRIM37, ATG4B, BMF, IL15, MED8, RNF2, NUP43, SNRPG, CDK14, IKBKG, JADE2, RRP1B, PSMD10, IRS1, ST7, PPP2R1B, GSTK1, PRKAG1, LSM1, CDC7, CCL5, KIF5C, LTBR, CDH9, CLTC, COPS3, CHEK1, CGA, CTNNB1, TRIM31, GNB3, SRSF6, GRIA2, FOXO1, ARFGEF2, POLR2E, IRAK2, ANAPC2, FOXP1, EP300, CUL4A, KCNB1, ACVRL1, RAB5IF, LSM8, TRAF3IP3, POT1, TAF1C, RFC1, HMGN1, PSMC3, PICK1, SNRPD3, WDR5, MSH3, ITGB2, DVL2, WWP2, NCOR1, NFE2, RAD9A, EIF4A2, TSHR, SCNN1A, MCM5, VDR, RMND5B, NIPSNAP1, PTPRE, H4C16, FBLN2, AKT2, MATN2, PIGP, CREBBP, NCBP2, RRAGA, ERBB4, MAP3K11, TRAF2, GATA4, NFKBIE, MAP2K7, HIPK2, LMO2, VPS37C, WBP1, GNAZ, EPB41L3, PSMC4, GNAI2, SDCBP, DSCC1, TRPC1, KEAP1, TRIB3, HEXIM1, NOTCH1, ARHGAP32, CXCL9, POLR2G, DIABLO, UBTF, HOOK1, VIM, SLC22A5, ATF2, MAGI1, LEF1, SERPINE2, BMP1, ARF6, IKZF1, CAND1, EGLN2, IRAK1, H3-4, CBFA2T2, CDC37, EPHA5, POLR2J, KLHL13, ARK2C, SNX2, BAD, PRKAR2A, ERBB3, NXF3, CHMP1A, NEDD8, BLOC1S1, NUTF2, RAB3B, TNNC1, BCL2, CALCRL, FGF3, B2M, GABARAPL2, MAD2L1, TNFRSF10A, DCTN1, BLOC1S2, LARP1, SLA, CDK7, PPFIA1, COPS7B, MAPK14, CTNND1, UBE2D2, ELANE, FXR1, COL4A2, RHOA, RFWD3, TNFSF9, ERCC8, STARD13, CDC6, CD28, KIAA0408, ING1, SIKE1, MGRN1, HLA-B, SMARCD1, HOXA1, TLR3, APC2, MED7, IGF1R, MEF2A, BICD2, CXCR2, TFEC, BRMS1, MED31, GABRR2, MIS12, EMD, CALM2, MYO7A, PTK2, CYTH1, CASP3, BIRC3, WAS, SART3, NR2E3, NEDD9, MAD1L1, BTG1, TXNDC9, ORC5, PRKCI, HNRNPC, UBE2D3, CCR3, SEC13, ACVR1, EIF3L, RLIM, OPHN1, GTF2F1, GNB2, UBE2K, SOCS7, MED1, WNT1, TAF5, DCAF17, CCNA2, NGB, BCL6, CCNB1, RNF103, DERL1, RFC3, POP4, STAT1, RABAC1, CD79B, EZH2, PRKAB2, LSM4, IRAK4, CCT2, KCNQ3, NRIP1, MCC, RGS4, COL1A1, DOC2A, MSH2, STX8, PLD2, HLA-DQA1, DLGAP4, PTPRF, EEF1A1, TNFRSF19, CRY1, LSM3, TRIM8, SNX1, KDR, ITPR3, BYSL, TNFRSF1B, FANCI, FKBP4, FGFR3, DRD3, TFDP1, HADHB, EVL, NLRC4, MDFI, CCNE1, MBD3, ZNF426, VLDLR, GTF3C3, ZNRF4, ARCN1, WWP1, SUV39H1, EIF3E, CEBPB, BCL10, RNF26, RNF115, VPS4B, IRF2, DLG4, GABARAP, KCNA2, PIK3R1, UBE2U, SORBS1, NCOA1, LSM2, RAB11FIP1, MMP9, NOS1AP, DTNA, F2, RBBP7, RPP25, ASAP2, RBX1, RPS3A, CUL5, NR1H2, ING4, BRAF, CD5, AHR, TRIP4, BIRC5, GTF2H2, PKD1, SLC8A1, USP15, FLOT1, FBL, BLOC1S4, DIDO1, UBE2E2, NUP98, POLR3A, CHTF8, DNM1, SIX1, FAAP100, TCF3, MAP3K10, RALGDS, GTF2E2, COL4A1, RABGGTB, SCNN1B, BID, PDGFRB, DCAF6, PROC, PGK1, PTX3, IGBP1, POLR1C, ZNF24, EPS15, GIT1, SF3B4, NCOA4, SOCS1, MCM7, CRMP1, CBL, SMARCC1, RXRA, NTRK1, GRIN2B, ATG14, TRPC6, PRPF31, TPD52L3, ASCC1, IRAK3, RALB, PTPN7, SIN3A, NLGN2, PTPN12, PARD6B, VPS41, ARHGEF11, BFAR, NCOR2, MAP1LC3A, URI1, IL6ST, CDKN1B, IL12RB2, RPP21, MUS81, KHDRBS1, RARG, NFYB, COP1, TRB, REPS1, GRK6, RIGI, MIB1, SRSF4, SMURF1, UBC, DRAP1, IGFBP3, DSC2, TSC2, COL4A6, BCAR1, BCL3, H4C14, KAT5, RNF5, NIPSNAP2, GRB2, MAP2K4, ATF1, TP53, CCT8, AP3S2, RNF185, CRYBB2, UPF3B, GLI2, BAK1, RPP38, MAGOH, PPP2R1A, NLGN1, SERPINA5, TIAM1, TSEN54, HERC6, EPOR, CCDC85B, RBBP5, UBXN1, DDA1, RAB25, CDK9, GGA1, LY9, WASL, CCT5, FMR1, PXN, ABCA1, TAC1, ESR1, FGG, SCN4A, FNIP1, MAPK8, RASSF5, RASD2, CDK4, MAP1LC3B, STAM2, GTF2A1, NOTCH3, TAF1, TNFRSF10B, EIF3C, HLA-G, MAP3K1, SOX8, DAZ1, HUS1B, CDC45, ARHGAP17, RPP30, CDK11A, KLC1, RAB6B, MYD88, NTRK2, FXYD6, SH2B1, SNX17, KAT2A, LSM5, THBS1, GTF2H1, TBK1, SLC8A2, NUP214, USP12, DLX2, FGF2, ORC4, WDR77, ARL15, CD3D, ING3, SMAD7, ARHGDIA, CASP4, DUSP16, IL12RB1, HLA-DMB, EIF3K, DZIP3, CCNC, NKRF, ACTR3, EFNB1, RB1, ORC1, FANCL, PTK2B, TANK, MATN3, UPF1, BLM, RUVBL1, CSTA, KCNK9, UCHL5, APLP1, CDC27, CCL14, LRP1, JAG1, CD86, SF3A3, ETS1, CTNNA1, FANCA, SNTA1, TUBA4A, PTPN1, VAV1, SLX1B, MEN1, FXR2, MRAS, POP5, PSMC1, PTPRC, COPS5, AP1B1, GGA2, TMSB4X, EPHA3, EIF4G1, POLR2D, MYF6, RXRG, HTRA2, RGS18, EXOSC4, SRC, CDH2, SNIP1, CCR1, GRAP2, MEPCE, HCFC1, PPP2R5A, ADAM15, CDC73, MMP1, EDC3, CD3G, NKIRAS1, MDM2, FN1, TLE1, JAK1, ARHGEF25, RNF13, TRA, GBP2, RHOQ, EXOSC2, TNFRSF14, MED25, KAT7, STRN3, RUNX2, FNTA, MLH1, PECAM1, MAP2K6, RABEP1, RAD9B, MMP14, SAMD4B, CD63, NINL, PJA2, TDG, POP1, MCM2, RPH3A, ABL1, CANX, ANAPC4, TNFRSF9, EXOC3, FGF7, SPIB, MED18, FGF9, CD93, PSMC5, SMN2, DDX17, EXOSC10, KPNA1, MAL2, KRT85, FGF4, PPARA, WDTC1, VAMP1, F2RL1, ANAPC11, CCNT1, LDB1, PCNA, RAP1A, POLR2A, SMARCA2, MET, GDF5, RNF38, SAE1, RFC5, CTSB, CDK5R1, VAMP8, SIAH1, CASK, ETF1, CYFIP2, BOP1, MC5R, SNRPF, SATB1, NPLOC4, SMARCE1, PRKCA, TNFRSF4, GSK3B, GTF3C2, CCND3, MED11, GTF2H5, SNRPE, LYN, KCNJ12, GNG3, RPL10, RASA1, AGFG2, KCNJ2, RPAP2, POLR2H, HGH1, MPHOSPH6, STAT5A, HDAC4, RELB, CDH1, KCNJ6, C1QA, LMNA, MTNR1A, RIMS2, DNMBP, TAL1, RPA2, EYA1, KANSL1, DLAT, SNTG1, MAPKAP1, PHF21A, AP1M1, PKP3, XRN1, UBE2E3, PSMA4, HLA-DQB1, DNM2, EIF3G, DCAF11, MXI1, RING1, CUL3, FANCE, UBE2L6, KIT, DTNBP1, SGCD, ADRM1, TAF8, DET1, ARF1, KCNJ3, PLK1, DTX3, NR1H4, MED22, MED19, ORAI2, RNF167, DLG2, DLG1, TAF12, AKAP11, GNG4, ENAH, EPM2A, ZEB1, EFTUD2, UCP2, KMT2A, HDAC1, CTBP1, SMNDC1, BAG1, MBD2, UBE2Z, FANCG, HSP90AB1, CSNK2B, EIF4A1, NCSTN, CORT, ARHGDIG, AVPR1B, RAB3C, HDAC3, HDAC5, CCL8, CXCL8, CTBP2, PRKAA1, GADD45A, PAK1, RBBP4, TBPL1, MED21, CD27, VCL, PPP2CB, TCEAL4, EIF4E, PHC1, SKP2, HNRNPAB, PAPPA, ELSPBP1, PIK3C3, RNF43, PPP4C, FANCC, SNTB1, CLDN1, HSPE1, HSPA5, NPY, PPP2R2C, ACTR2, HCFC2, CCDC106, DUSP1, XIAP, AP2M1, MYOZ1, USP14, PCDHA4, LCP2, TRIM2, RUNX1, TOMM22, RPP14, NR1I2, RAB11FIP2, TPD52L1, PTPN11, TLR4, NR3C1, RAB38, EIF2B2, NOTCH2, SF3B2, CCL3, EID2, ARPC2, RBCK1, USP46, FYB1, ATG12, HOMER3, EIF3B, RNF114, SP1, PA2G4, UPF2, CCL2, SHANK2, DCAF4, POLR2C, MID1, COPB2, CDH6, YWHAZ, NR2C1, BLNK, NXF1, LHCGR, HMG20B, CXXC1, TFAP2B, PLEKHB1, FRA10AC1, FRS2, MAML1, RAD17, OPRD1, SKP1, PRKDC, USP4, PDPK1, DAB2, DMD, EXOSC5, PDCD10, PRMT5, SH2D1A, KCNQ2, MAPK11, GABBR1, USP22, U2AF2, STXBP3, RPH3AL, PSMD1, COPG1, TNFRSF12A, GRK1, RANBP2, CSK, LYL1, SH3BP2, TRPC4, GAB2, UBE2L3, TCEA1, RUNX1T1, TGFB2, DOK1, AQP1, CDK19, PPP2R5C, RARA, KLF6, PDZK1, SUPT3H, MAP3K3, TTI1, GRIK1, BCAN, KIF5B, POLR2B, MOB4, PPP2R2A, STAG1, VCAN, CHTF18, SNW1, CHMP4A, BLOC1S3, CLK1, HIP1, BMP4, FANCM, UBE4A, PAAF1, CHRDL2, IKBKB, IKZF4, EXOC8, LAT, RNF25, POLR3E, BNIP3L, BRCA2, NCKAP1, FKBP3, UBE2W, MAP3K14, CITED2, DBF4, CRK, SHANK1, PEX13, SNAP29, TICAM2, BTK, GIT2, SLCO3A1, BIRC2, CD4, MAPK8IP3, DSG2, STX6, PSMD12, SNX6, ARHGEF7, FBXO30, MAML2, ERCC4, ERBB2, MED24, TRAF3IP2, MTREX, KPNA2, PSMD13, EIF1B, STK4, HRAS, DCUN1D1, PRKCZ, PRKN, PPARGC1A, CSF2RB, PBX1, RAI14, SEPHS1, CREB1, PPARGC1B, FGF8, FGF5, SRPK1, BABAM2, RNF8, KCNA3, TADA3, HOXA9, NRAS, CAMK2A, CUL4B, TAB1, PAF1, TIMM13, ANAPC1, FANCD2, SMC1A, ENG, RGS16, AGO2, SOS1, GNAS, ITK, TIRAP, MARK2, PAFAH1B3, CBX3, TNFAIP3, CDC23, CCR10, TAF4, NUMB, YWHAG, CDT1, CBX5, GNG5, CBX4, ARID4A, ATM, RET, NR0B2, CTSA, APC, VEGFA, EIF4EBP1, SNRPB, KIF1B, NEDD4, PSMD11, ING2, EXOSC1, MMP2, INHBB, ARPC3, TAF9, SOCS3, AIMP2, MYBL2, PDGFA, SLC22A4, RPL23A, CDK16, RBL1, PPFIA2, CCL7, STOML1, BRCC3, CUL7, PAG1, FBXO4, NAPA, E2F2, ABCD1, TADA2A, CUL1, PPP1CA, RALGPS2, PIWIL1, PARD6A, LSM6, DDX20, CASP10, CASP2, GMEB1, SYK, RPS6KA5, BNIPL, CASP1, HNF4A, SNRNP40, RAP2B, UNC119, FBLN1, SYT7, HOXA13, GDF6, RCOR3, MSX2, CCDC33, JAK3, IGF1, MED10, VAV2, RAN, RNF181, EFNA2, MARK4, STAT5B, COL4A3, F13A1, HOMER1, NUP85, IGF2BP1, ARHGEF6, PSMC6, EFNA1, CTTNBP2, GTF2F2, VAMP2, PIAS1, STRIP1, TP53BP1, RXRB, UFD1, TAF13, PMAIP1, SYN2, CALCOCO2, RGS5, KLRK1, RUVBL2, PPP2CA, TLR9, VPS11, RCOR1, CDH7, CDKN1A, TOP2A, CPNE2, GRIN2A, DDX56, FBXO11, RELA, MAGEB2, DDB1, MED28, IGSF1, RAD51, STK24, PER1, CDC42EP2, UCP3, POMP, MED15, PSMD14, BRF1, CCL13, SMARCA4, RAB7A, PML, STX1A, MAP2K1, NCF2, ID2, STX7, MCM3, NID1, MAP3K8, JUN, TAF7, MEF2D, ALDH2, SRSF1, TGFB3, SH3GL3, TRIM25, RASL12, ATG101, CD84, CCL21, CDK2, TNPO1, MED9, EDN1, TGFB1I1, ASH2L, PSENEN, PPFIA3, NUP107, PRPF4, ESRRG, SGO1, TAF1B, GNB1, XRCC4, GSTM4, CDKN2C, ISL1, SOS2, INSR, PSMD2, PTPRS, LILRB1, HCK, AKAP9, COPS4, KPNB1, STRN, PTP4A3, MED4, PSMB5, TSEN2, KRT31, TSEN34, HSPG2, NIF3L1, BMPR1B, MYF5, BIN1, BUB1, MTA1, TRIM5, HSP90AA1, CCT3, CCT7, SP100, PSMD7, MYC, KLC2, PTCH1, POLR1E, CCT4, NOD1, CTTNBP2NL, PEX2, HABP2, USO1, MDC1, RALBP1, DNAJB1, COPB1, BCL2L2, CCKAR, EIF3I, SUDS3, NRXN1, BLOC1S6, HDAC7, PACSIN2, NRXN2, VAMP3, DDX39A, PSMB1, ARAF, FAS, ACVR1B, ATXN7, FGF17, GNAI1, PSMD4, SMAD4, CDC42, TBL1X, MTOR, TRAF6, ZNHIT3, IVL, GHR, FLT1, TAF10, FBN1, TRIM27, SHB, CCL18, MMP7, BCR, POMC, LIN7A, HUS1, COL4A5, PHC2, ATG5, MEAF6, UIMC1, RPAP3, GRM5, POLA2, MSN, TNFRSF11A, PARD3B, CDON, G3BP1, PELI1, NPHS1, THRA, SNF8, TACR1, SUMO3, SMAD3, BRCA1, HNRNPD, IKZF3, BAZ1B, RICTOR, RAB34, SULT1E1, HLA-A, MAP2K2, EIF4G2, KAT2B, NCF4, CD2BP2, TRAF1, GRB10, RPS6KA2, SEC61B, SQSTM1, PKP2, LRSAM1, PDGFRA, HLA-DRA, DSC1, TRPC5, NR2C2, PROS1, MSH6, CALM1, PSEN1, TAF11, MED12, EGFR, ORC6, BAX, CBLB, FGF6, EXOSC8, RBPJ, SNAP25, RIN3, CABLES2, PER2, ELOC, TAF6L, MED29, ZBTB16, AGBL2, CCND2, UNC13B, CCR5, UBA3, GCN1, FGF1, UBE2V2, CACNG2, EPHA2, POLR2F, CHAF1B, UBA2, WASF2, CDC20, E2F3, RAB5A, MAPK8IP2, MED23, ATG3, RBM48, STK35, ERC2, LILRB2, BTBD2, STX1B, LRP2, PLAT, MED17, GTF2B, RAD51C, KDM1A, UBE2I, ASIC3, ARPC5, USHBP1, BCL2A1, RAPGEF3, CRYAA, RPA1, GJA1, NHERF1, DNMT3B, TPD52, PACSIN1, CDC16, RNF4, MCM4, XRCC1, MEP1B, CCNH, PSMB7, VPS16, TAF5L, BECN1, CLDN3, CNOT4, TNFSF14, SH2B2, ZRANB1, VASN, SLMAP, BRIX1, RNF150, ACTR3B, APPL1, NRP1, CHFR, SRSF3, DUSP4, UBE2D4, ITGA3, LRIF1, POLD1, GRIN1, NUAK2, SAFB, DAZL, LRP5, STX2, TPST1, TOB1, EIF3H, TJP2, RNF10, AKT1, PRP4K, FGFR1, STAT2, GEMIN4, CHAF1A, JUNB, EGLN3, TOPORS, KRT1, PRKCD, SREBF1, EIF3F, TGFB1, PRPF3, ATN1, CD209, KCNJ5, PRKAB1, IL7R, SUPT5H, GAB1, YWHAB, ABRAXAS1, CSTB, RHEBL1, BCL2L11, TBL1XR1, EIF2S2, ITGB1, AIFM1, CSF1R, TREX1, PSMA1, AFAP1, MED13, TRRAP, DVL3, SMARCC2, EFNA3, NELFE, U2AF1, SELENOS, CASP6, RAB3A, CSF3R, GOSR1, MC1R, KCNK3, DLG3, CNOT2, DXO, PSEN2, CFLAR, CSNK1E, PPEF1, KCNJ11, USP8, BMP2, SCAF11, MAFF, ARIH2, DTX1, IKBKE, SYNGAP1, RAC1, PHLPP1, NUP37, DNAAF5, GAB3, DHH, SNX9, IPO5, RPS6KB1, ILF3, CRTC2, TAF6, GNB5, CDH3, POLL, BMP7, FGFR2, UBE2N, RRAS2, GADD45B, PPP1CB, ZEB2, GRK2, ARHGAP26, HMGB1, RNF126, RAMP1, ERH, JUP, BRSK1, ABLIM1, CRIPT, NFKBIB, COPS6, MYOD1, GEMIN5, SUMO1, MED13L, H2AX, FOXO4, PIAS2, TCP1, PIAS3, DTX3L, CD2AP, TUBA3C, TRIM24, SUPT7L, UBQLN1, COX17, LAMA5, WDR20, MAPK1, ORC2, ELK1, HLA-DMA, SMARCB1, RNF11, BMAL1, XRCC5, GTF3C4, SMC4, PALS1, THRB, GEMIN6, CNKSR2, NUP153, STRN4, PFDN1, UBASH3B, HAND2, TRAF3, PPARD, CD40, MRE11, TNKS2, GYG1, TRIM35, ATP2A2, PIAS4, ATXN7L3, PEX12, FZD7, DCN, MKRN3, STAMBP, VAMP7, FGB, MTA2, GTF2E1, SMAD6, UBE2E1, PNRC2, SNAP23, E2F1, POLR1A, CTLA4, PRPF6, CASP8, TNFRSF1A, RNF166, TCF4, POP7, TRPC3, LHX3, PARD3, PIK3R3, GEMIN7, PTPN6, GRIK2, WNT3A, CLP1, IRS2, POLR3D, AFTPH, ANAPC5, TRDMT1, COPS7A, SP3, MCM6, MAX, UBE2H, ITGA4, KRT15, ELN, INPP5D, NCS1, TERF2, GRB7, ARRB2, COPS8, HDAC9, PSMA2, TK1, RAD50, VAPA, LEO1, MAP3K7, MAPKAPK5, NCOA3, NFKBIA, MASP1, SPI1, INPPL1, SNAPIN, TRIM28, MYPN, TRADD, RNF130, TLK1, IL1R1, BCL2L1, TRIM43, CD22, SEMG1, RFC4, UBE2D1, DSN1, NRBF2, STAT3, NBN, TAF15, BMPR1A, HNRNPA2B1, MBD3L1, CDC25B, IRF3, AP1G1, ENY2, SRPK2, PPIH, HRK, S100A1, POU2F1, FAM107A, PMS1, SNRPD2, SKI, NUP62, TAB2, TSG101, TRIM39, EXOSC7, CRKL, PLSCR1, HOOK2, EFEMP2, UHRF2, BTRC, DHX9, FCGR2A, UBOX5, STUB1, TAF1A, MED6, TP73, STRIP2, SKAP1, CNOT8, CSNK2A1, NUP205, NFE2L2, NCK1, ZAP70, HNRNPA1, RPS6KA1, TYK2, IKZF2, MATN1, DIS3, JAM2, ACVR2B, YWHAQ, BCOR, XRCC2, PGF, TBP, RNF111, PPP2R5D, MAP1A, MAPK9, KRT18, UBA5, C1S, DNMT3A, MUL1, CXCL1, ACVR2A, PCBP2, TRIM63, CSDE1, KLF1, VPS33A, RNF125, DYNLL1, TSC1, SMAD2, SMN1, CD247, YBX1, EIF3D, MTUS2, CPNE1, DERL3, SPTA1, FADD, MDM4, PELI3, GTF2H4, PRKCB, SFN, ITGB3, PLCG2, SAT1, CRP, GADD45G, SHC1, POLM, ATR, REC8, RTN4, CD9, USP39, SETDB1, GRIA1, IGF2, IL1RAP, EXOSC6, NCF1, AMFR, VCP, TARS1, CUL2, LSM7, RAB27A, RPS27A, ID3, TAF1D, HSPA8, SF3B1, PPARG, ANP32A, GDF9, JUND, GFRA1, NECTIN3, CD81, EED, DLGAP1, RIPK2, POLR2K, CD79A, SETD1A, KCNK15, LIN7B, MED30, CTTN, CD82, ANAPC7, PSMA6, CCND1, ERCC6, GNG13, HCN1, INHBA, CADPS2, HSPA1A, MYOZ2, SLC39A1, TCEAL1, KCNG3, GAD1, PTGS2, RRN3
Column: pone.0127968.s014.txt--Protein_A
Caption: 8,583 significant protein pairs (i.e., protein pairs with P SI < P cut; see **S1 Table**)  The 8,583 significant protein pairs derived by PAND.In this table, Column 3 is the natural log-transformed probability [i.e., log(P SI)] from PAND; Column 4 is the number of common neighbors of Column 1 and 2; Column 5 indicates if Column 1 and 2 have a direct interaction (1- yes, 0-no).(TXT)  Click here for additional data file

Genes (1984): NUP43, SIAH2, NBN, PSMD7, PARD6A, ASF1A, HOXB7, RYR2, HOMER3, ACTN4, ERH, TACR3, HNRNPA2B1, PTPN22, NUP85, HSF4, IRAK4, RAD51, PTPRA, POLR3A, CCDC106, CITED4, CDC5L, MSN, APEX2, EIF4A2, CRB3, JAK1, WDR20, NKRF, LIN7C, RNF115, GRIN1, CDK19, NFE2L2, FLT1, ATG3, PAK2, LIFR, LIN7B, MARK2, XAB2, CBX3, STRN4, MED1, TRA, ING2, UBQLN2, SULT1E1, MAML3, RHOG, SLAMF1, STRAP, KHDRBS2, TRPC7, PDGFRB, TERF2, INPP5D, SEPHS1, VPS28, CDH18, IRS1, GTF2A2, CORO2A, ID4, EGFR, PTPRD, PDCD10, YWHAH, DYNLL2, RBPJ, AP3D1, RALGDS, BABAM1, TGFB2, TAB3, FYN, PSMA4, RBX1, CCR2, RTF1, RPL31, USP12, DDX23, TP53BP1, PPP1CC, TAF13, GNG7, CDC23, FOXO4, BIRC2, DSG2, EIF3F, NLGN1, GPR37, RORB, SOS2, NID1, BLOC1S4, PPFIA4, TFAP2C, THRA, PCBP1, CDK6, VCL, MAPK14, TCF4, MATN4, REPS2, PJA2, CDK5, RFC4, CLP1, PER3, NID2, IKZF2, IL4R, PTPRU, APC, RHOA, EIF3A, ABL2, IL7R, COPS6, IKZF4, GADD45A, DR1, PHLPP2, NCOA6, NAA38, DCAF4, CTBP1, RFC5, SNAP25, KLHL20, DTX3L, CCL8, NTRK3, VPS41, TRB, PHC1, CSF2RB, KCNK9, E2F2, SCN5A, TUB, PARP1, BLOC1S3, RAD9B, NTRK2, PSMB5, COPS2, ZNRF4, AP1G1, DLG3, LRP1, U2AF1, CDC25B, ERCC2, VEGFB, LRSAM1, VPS16, SNAPIN, CYTH2, STX7, RAI14, RAMP3, TOPORS, SNRNP200, MED10, MED31, SMARCA2, VAV2, MTA2, CD72, BRD4, MED6, DSC2, AP2M1, RBM23, CALCA, STRIP2, UBE2D3, SOSTDC1, MAPK10, DLGAP2, SF3B1, SNAP29, GIT2, INSR, CDC6, ANAPC7, VPS18, UBE2L6, EME1, XRCC3, HADHA, ARHGAP17, RBP1, CTSG, RBFOX2, PPP2CA, RAB4A, PTPN2, RCOR1, SMAD5, ANKRD6, CDH15, COL4A6, LSM5, CHAT, VCPIP1, JADE3, ID3, NUDT18, TNFRSF9, GTF2H4, HEXIM1, BNIP3, KLHL9, ACTG1, CASK, COL4A3, KCNJ4, USP3, ATG101, POLR3B, SUDS3, STAT5B, GDF9, SH3KBP1, DIDO1, MAP3K12, APPL2, CDC25C, XRCC2, RTN3, PLEKHB1, ELK4, ASIP, CCNA2, LRP12, NCBP1, PIAS3, MSH2, COL1A2, CCT4, NUP133, HADHB, AHR, APBB1IP, U2AF2, ANAPC11, TMEM160, ARHGEF7, SNTA1, HSPE1, PPFIA3, H3-4, FANCF, PTK2, STAT5A, MX1, PPARG, GGA2, NOTCH3, NOG, PPP2R5A, ZRSR2, CCDC33, CDC26, PTPN12, FRS3, RAB8A, SPRR3, PPARGC1A, ARFGEF1, TRPC6, TAF8, MAPK8IP2, EDN3, SMURF1, SIX2, DCAF12, FZD1, E2F1, ERCC5, F10, FAM107A, GRB2, WDR5, CD2AP, DAZ1, HNRNPH1, COPS8, IL12RB1, SNRNP40, FGF3, APC2, VEZT, CTNNB1, S100B, ARHGEF12, ANAPC10, LYAR, ITCH, AVPR1A, CADPS2, SEMG2, KCNQ5, CCND1, MTNR1B, FBN2, LYN, KIF23, THBD, VPS4A, NR1H2, CASP8, PHF21A, KRT19, GTF3C1, ABLIM1, BRMS1, MSH3, CRHR2, MYOZ3, FGF6, BICD2, RAD51C, RLIM, ARF3, TTN, SATB1, SMARCE1, IL1R1, DUSP16, TRIM17, CLEC4M, LSM6, DNAJB1, CAV1, NUP214, DRD2, UBE2E3, MRGBP, NCOR1, ITGB5, EGLN1, SMAD3, SNX6, GNAQ, RNF11, SMARCD1, CREBBP, CEP70, RIPK1, FZR1, COPS7A, TGFBR1, DUSP1, FBXW11, CEBPB, DNASE1, HSPG2, UBR1, APAF1, UNC119, TCEAL2, MARK1, IRAK3, NOTCH4, TRIM2, RPP38, TK1, FGFR2, CEBPD, RARB, REPS1, KLF5, RFC3, BLNK, KRT1, ORC6, PDGFB, IL2RG, CD63, BMP7, SLC22A9, CPNE2, PARD3B, CDC37, TAF15, HOXB8, COL4A1, POLR2E, ORAI2, UCP2, HLA-DQA2, PTPN6, BRCC3, MMP9, GHR, ARID1A, SP1, MBD3, MED9, MAP1B, HEXD, DNMT3B, GNB2, WDR48, HOXD13, NCOA3, BMPR1B, RNF4, AKT1, SOS1, PPP2R2C, AR, MYOG, GYS1, FBN1, CCL13, XAF1, MAP1LC3C, TAF7, SMARCB1, ACVR2B, MAPK1, PMAIP1, F2RL1, MAD2L1BP, MAP2K1, FANCG, RPP14, SPEN, RXRB, EIF2B5, ASIC1, STX1A, PRKCA, VPS36, IHH, TAF11, RIMS1, PSMC3, LAMB3, CCT6A, COPS7B, PAF1, APOE, KIAA0930, SUMO3, BBC3, RBPMS, TGFBRAP1, SH2B2, CTNND2, FN1, IGSF21, MCM6, HNF4A, HMGN2, ITGB3, TNKS, RALGPS2, NCOR2, TNFRSF19, RNF114, KIF5A, PPP2R1B, VEPH1, TPD52, FES, MED22, CHRDL2, DDX20, MBD3L1, MCM3, MID1, IGF2BP3, MTREX, RASL12, DLX5, VAMP1, SGCB, RAD21, TRAF3IP2, PPP4C, GRIN2B, TSEN34, LTBR, RBMX, RFC2, POP7, RARA, RUNX2, GRIK5, CCNE1, THBS1, USP39, TEC, BTK, MRE11, WASF1, SMC3, UPF2, POLR2I, KLRC4, TLN1, MAP1LC3A, VEGFA, GNB4, MC4R, SERPINB9, PKP3, PRKAG1, CTR9, PIH1D1, TAF4, POLR1E, CHAF1B, TRPC1, POLR2K, HIPK3, ZNF217, CTNND1, RNF150, NRP1, ERC2, DAB1, SRPK1, GRM5, TCP1, PGF, HRK, CCL11, VAMP2, KCNA3, PAK3, CD3G, RNF103, IRS2, RAC2, SMC1A, FLNB, CSF3R, SHC1, SLX4, CRY2, G3BP2, IVL, ARID4A, SKIL, FOS, GCN1, NEDD9, CUL2, STAT2, MAP4K1, CAMK2B, RAP1A, CHMP4B, DOC2B, FBXW8, KAT2B, CGN, ASIC2, BRMS1L, RGS5, RAB11FIP5, PAK1, FOXO3, ERBB2, KCNJ8, ATXN7L3, HNRNPK, LSM2, SPIB, MED11, ARRB1, CYBB, RIBC2, BCL2L11, RAB27B, GEMIN6, OPHN1, LAX1, EXOSC9, RBCK1, GADD45B, ERG28, C1QC, GJA3, UBE2N, AFTPH, RAD23B, LARP1, PARD6G, MAL2, BID, CNOT1, SYNCRIP, HLA-A, HSPA4, CKS1B, VAV1, DHX30, BARD1, NTRK1, GTF2B, MED28, CDC20, MECP2, ARPC4, PNP, ACTR2, NR4A1, SET, FNIP1, RPP30, DDB1, PPP1CA, BIRC3, TARS1, MLH1, ANAPC4, BTG2, POLR2H, RASA1, C1QB, MED7, PTPN14, LRP8, IGF2BP2, TPST2, DSC1, PRKCZ, STAG2, RGS18, PIK3R1, RPTOR, YES1, B2M, INHBC, ATF1, INHA, PI4KB, MED12, TAF2, ZBTB8A, HDAC9, CSNK2A2, BRF2, PARD6B, RYR1, JUND, ATM, MYC, LAT, STAM, GNA15, MAPK9, MED27, EXOSC5, POLR1B, RELB, SCN4A, PICK1, EEF1G, NAPA, ITGA6, NSD2, MEF2C, BCL6, ZHX3, NRXN2, CD3E, HEATR1, TRIM25, NSF, RNF111, IFNAR2, SRSF11, PES1, SERPINB6, SH3GL1, CHEK2, ATG10, SP100, AP1M2, CFLAR, PROS1, PPP5C, LEO1, ITK, WWP2, PMS2, COPB2, GNAO1, POLR1A, FANCC, KCNJ6, CDK9, FZD8, ITGAM, IL37, TRAF3, SMARCC1, GAB3, KCNF1, FGF17, UCP3, POLR2G, ESR2, TACR1, CCL4, CSNK1E, KDM6A, MEP1A, PNRC1, ARK2C, IFNAR1, LUC7L3, H2BC21, CD81, SPI1, AXIN1, TUBB2A, EFNA5, COL4A2, GDNF, HES1, BLOC1S2, PPP2R5B, RBM48, NRIP1, STUB1, CNOT3, SYNJ1, EFTUD2, GSPT2, HOOK2, PSMD1, DOK1, ITGAL, TRPV4, GNB3, RAB5A, GPN1, RPS6KA2, ARNT, MED30, LAMA1, FLOT2, PLEKHA4, UBASH3B, CYFIP2, ZEB2, TJP1, ARHGDIB, FGG, PTPRC, RIF1, TEAD3, PFN1, UVRAG, GRK1, CCL19, GNAI1, HLA-G, COL2A1, SART3, RBL2, ATG16L1, SPARC, RPP40, PHF5A, NFKB2, RNF43, CSNK1D, BMF, GTF2H1, MAP3K2, CRIPT, SLC22A5, NR1I2, MXD1, SH3BP2, TPD52L2, IL3RA, USHBP1, BTBD2, CHTF8, RUVBL1, LCK, MED25, RAB3D, MYOD1, DCAF5, RAF1, ARID4B, JADE1, DAPP1, TRPC4AP, CXCR1, CEP55, GAB2, CTNNA1, KIT, EXOSC2, TAF1B, TOP2B, SCNN1G, NIPSNAP1, GRIA3, ACVRL1, EP400, MAP2K7, MED8, TP63, POLM, RASIP1, DTX1, KCNK3, GNA12, APH1A, PKNOX1, IGF2, KRT8, TICAM1, REST, GRK5, PRPF8, RBM8A, POLR2D, TBL1X, MPHOSPH6, RIN2, SHC3, STXBP2, KRT82, BIK, GTF3C3, SCNN1B, GPS1, TFEB, CCR1, CREM, BRCA2, EXO1, COPS5, YWHAB, COX17, TRIM8, CD8A, EIF4G3, NINL, BDKRB2, KRAS, CNOT8, TAPBP, ARCN1, MCM8, STX4, CCNC, COPZ2, TRIM24, MIS12, SUPT3H, TICAM2, CCT8, GMEB2, UBE2U, LRP6, COPE, GFI1B, RNF14, GLI3, LIN7A, GRIA4, TP73, SST, ATP2A1, CDC27, CXCR4, CUL3, SIKE1, TNIP2, PHLDA3, LMO1, HOOK1, UHRF2, LNX1, ASAP1, ZBTB17, HERC3, HABP2, MS4A2, POLD2, NUP93, TBP, RNF125, PRKAG2, POLR2J, MAPT, PSMC5, CTDP1, NR2C2, NHERF4, SERP1, PSMD11, ATG4C, NHERF1, LAT2, LSM3, FEN1, TUBB, PSMA7, NFKB1, CDK1, IKZF5, RHOJ, TFDP2, FBLN2, KCNJ5, SMC2, TRRAP, ZNF417, BCL2A1, GRIA2, PPFIA2, ERCC3, UTRN, MATN3, DVL2, SGCG, MTHFSD, TRD, IL1R2, NUP37, HSPA1A, SKP1, PECAM1, DDB2, CDC45, PAG1, RAD50, BCL2L10, CUL1, GNG4, EYA3, UBE2E1, GRB7, UBE2D4, IL15RA, BAD, CD84, GTF3C4, F5, EXOC3, EEF2K, RNF2, CBX1, UBE4A, SNRPG, PI3, KCNJ2, CDK7, EIF3M, TSHR, CYFIP1, TRIM43, H2AX, GSTO1, TRAF3IP3, CDC7, POLR2B, ANAPC2, EIF3B, TNNT1, SVEP1, SREBF2, CD46, PRKAR2B, BEX3, RDX, GSTM4, MYOZ1, PDGFRA, SKP2, GRIK3, NLGN3, RHOD, CLOCK, ENY2, PPP1R9A, LAMA4, VAMP8, TAF12, PSEN1, TRAF7, SOX10, MED15, LAPTM5, CBX4, NSL1, MC3R, PRKAB2, PLEKHG2, KDM5C, TRIM31, TANC1, CXCL11, SAT1, MED21, USP46, BAK1, LMNB1, KMT2C, GNG13, TYK2, PSMD14, COPG1, GNB1, EXOC4, RUNX3, PPARD, IKZF1, MED14, IRS4, TAL2, RHEBL1, UBE2D2, KSR2, RNF10, INHBB, PIWIL1, XIAP, NCK1, RAB3A, FGFR1OP2, YWHAQ, EXOSC8, MAPK12, RALA, BLM, CHFR, TDG, CXXC1, TRIM27, EZR, EIF3D, PKP1, TGFBR2, INHBA, NFKBIE, APBA1, PLCG2, NPLOC4, KIF1A, GTF2F1, CDC16, ZRANB1, FBXW2, FAAP100, TAF6L, CCT7, ASH2L, TAF9, FRS2, RBL1, ELF1, TRDMT1, TAF5, HIP1R, LCP2, UBE2L3, TELO2, KCNA1, GRK6, RNF13, GP6, TBK1, PPARA, BRSK2, OPRM1, TNFRSF4, PNRC2, GEMIN5, HTR1D, DLGAP1, WRN, PIGA, GOSR1, TRAT1, GRIN2C, UBE2V2, FBXO7, PTGS2, ABL1, MMP2, JUN, TUT1, NCK2, IPO5, F2R, MAP3K11, TGFB3, NAE1, UBTF, FANCM, EDC3, SOCS6, SLMAP, MAML1, SAMD4B, NOD1, TPD52L3, WAS, DLX2, ARF5, CRMP1, DCAF17, GIT1, SETD1B, ORC3, NRP2, POLR2C, CD79B, EPHA4, NRXN3, MAFG, SMAD4, SNRPD1, CDK16, PLN, HDAC7, MAPKAPK5, CLDN3, SRRM1, ASCL2, PIK3R2, GDF5, AGO1, EXOSC6, SOCS2, YWHAE, PSMC6, PKP2, RAB7A, MDM4, CHD4, CNOT4, BCR, IKBKB, TCEAL4, ERBB3, RASD2, ID1, CDH2, CHD3, TFDP1, CCND2, RANBP2, MED13, NR0B2, EIF2B2, BMI1, POLR3H, BRF1, NCS1, GABARAP, NFKBIA, STK4, CHML, PYY, PPP2R5E, EED, CDK11B, PGK1, RARS1, HDAC1, NEDD4L, CCDC85B, IGSF1, HOOK3, ZBTB16, LDB1, IRF1, DAP3, GEMIN4, PSMA5, SETDB1, PARD3, USP4, CASP10, KCNJ12, ANAPC1, TAC4, BOC, JAK2, UCHL5, ZAP70, CCT5, FOXP2, ZBTB7A, DLGAP4, BMP6, RXRG, ARHGAP32, EIF3K, RNF5, ASCC3, CXCL5, NR3C1, TAF5L, KCNJ10, CLDN5, EVL, RNF130, CD5, MCM10, WIPF1, HAND1, FGF9, CANX, SNRPD2, MAML2, USP21, THRB, DDX5, SMAD1, NOTCH2, MED13L, MED20, SMURF2, KLC1, AXL, CDKN2C, MATN2, WDR77, HCN4, STX1B, MED4, IGF2BP1, CHEK1, UBE2E2, MGRN1, SNRPE, RXRA, JAM3, FGF5, CASP1, PIAS1, MCM7, NFE2L1, MMP3, DAZ4, UCN, NGB, MCL1, STAT3, CD19, JDP2, PELP1, SYN3, NPAS2, SERPINA5, MCF2L, SFN, CSNK2A1, COPS3, TLR2, MNAT1, TGFBI, MMP13, NLRP1, TAP2, ORC5, TSC1, SYCP3, PTCH2, STRN, CALM1, IRAK2, ARR3, MSH6, KPNA6, GATA1, KCNQ2, WDTC1, VAPB, RGS14, SERPINE2, SETD1A, MYO5B, PDK2, UPF3A, VTI1A, PSMD4, GTF2H2, TAF1C, KANSL1, EIF1B, FZD4, BMPR2, EIF4G1, RNF25, DOK3, RAB11B, RNF166, PAFAH1B3, SYK, TSEN15, MED19, USP15, SLC8A3, HLA-C, GLB1, MYF5, MFAP2, NUP50, RNF181, ATP2B2, ATG4B, LHB, GRB10, WEE1, RPH3AL, CCKBR, EVPL, IRAK1, FMOD, NCF2, MASP2, ABRAXAS1, AMFR, VASP, RMND5B, COPG2, CASP2, EFNB2, ELK1, RPAP2, EIF3H, DMD, KPNB1, TSC2, DLL1, CAB39, USP14, POP4, PRKAA1, ARIH2, YBX3, HCFC2, BIRC6, SLC39A2, DIS3, OSM, STK25, CHD9, TSPAN4, CD80, HLA-F, BUB1B, KIF5C, RAPGEF4, DPP4, MEIS1, MED16, PSMA2, SMAD6, AMPH, SORBS2, PSMD13, PSMC1, PELI2, ESRRG, TLK2, HMGB2, RPS6KB2, CCT3, DMC1, PSMD12, POU2F1, WWP1, NR0B1, UBE2K, SF3B3, CDK8, PPP2R1A, FNTB, HRAS, CDC34, NR1I3, PXN, SF3A2, PEX14, RASSF2, ISL1, BIRC7, MYF6, CBLB, PRKCG, ESRRA, IKZF3, PRKCQ, TAF1A, PLG, RERE, FGFR4, CDKN1A, E2F6, LDLR, SMARCC2, CLSPN, TRPC3, BRIX1, NR1H3, LRIF1, AFAP1, BNIP2, EIF3C, PTK2B, NUP107, DERL1, LRPAP1, SEMA4C, COL3A1, PDHA1, MCM5, RAD1, MED17, CD9, MEN1, PRTN3, EFNA4, POLR1G, PPP2CB, CBL, USP22, CDT1, PSMD2, MAPKAPK3, FXYD6, TRIM5, DOK4, GABBR2, MCM2, GRIN2A, SNRPB, CTTNBP2NL, GABARAPL1, IL2RB, FCGR2B, FANCD2, SRSF1, RIGI, PML, STXBP3, SOCS3, SLC8A2, RRAS, HLA-DOB, SMAD7, CBFA2T3, PTPN1, FGA, STX5, RNF185, TLE1, ZNF8, DNMT1, LSM4, MECOM, EFNA2, PSMB7, GAD2, SCAF11, KDM1A, HNRNPR, ACTN2, STRIP1, GMFB, MED23, SH3BP1, KRT31, CDC42EP3, CBFA2T2, UBE2V1, PTPN11, KCNK15, ATAD3A, CALR, PIK3R3, DTNBP1, VAMP3, GRAP, RFWD3, ATR, TRPC4, BCL2L2, TNFRSF12A, HCLS1, MUL1, PRKCD, DNM1, TRAF5, SRC, NSD1, CUL4A, MUC1, DCAF11, TNFRSF10B, IPO7, MST1R, PSMA6, STX2, CHTF18, NFX1, POU2F2, TRAF1, ZNRF2, RAD51B, BRAF, ZNF638, ABRAXAS2, CCNT2, PCBP2, SHC2, SNRPD3, KIF1B, SMN2, DIABLO, GTF2E1, STAM2, RNF38, KCNV2, CEBPA, CEP72, KPNA1, NUAK2, SH3GL2, AP2B1, SNTB2, EXOSC10, RELA, ARPC2, MET, NXF2, ETS2, NOL8, NUP153, NELFA, DEDD2, GRIP1, ORC2, HLA-DMA, BICD1, UBE2H, FGFR3, JAK3, FAF2, FANCE, CTTNBP2, GRIA1, KCNJ9, PEX10, DUSP4, ARF6, ABCD2, RPAP3, NCF1, RRAS2, CNKSR2, TBL1XR1, MAPK8IP1, BET1L, ITPR3, RANGAP1, TMPO, PGR, SLCO1A2, ARHGDIA, FASLG, CACNG2, RGS16, SNX4, MEF2A, YKT6, DAXX, PATJ, CCNA1, RIPK2, ELOB, CD247, RAP2A, EIF2B4, XRCC6, SIT1, ING1, VAV3, MECR, PEX2, BAZ1B, RARG, DDA1, OSMR, CYBA, MTA1, NUTF2, H3C6, NIPSNAP2, NFKBIB, PROC, RAD9A, MAP3K14, FBXL3, CATSPER1, DSN1, DSCC1, SAE1, DVL1, PFAS, RIC8A, TAF6, PTGES3, C1R, YWHAG, TADA1, CDH9, LIG3, SIN3A, PPEF2, ADRA2A, GEMIN7, ARHGEF6, EXOSC4, FANCB, GANAB, ILF2, GSK3A, PRPF31, CNBP, MCM4, NFYC, CRK, COL4A4, MAP3K7, MED26, RAB38, RNPS1, UBB, TRIM54, VAMP7, PIK3C2B, RABGEF1, HUS1B, SYT4, RAD17, PAAF1, PACSIN3, BCAR1, HDAC2, TCF12, RAB11FIP1, DTNB, CABLES1, CUL5, FGR, GNAI3, ERCC8, TADA2A, NHLRC1, ORC4, CRYAA, KLF1, STRN3, EIF4A1, AKTIP, POLE4, SF3B2, KLC3, SRSF6, CCR3, PIK3C3, PSMB3, UBOX5, EXOSC1, CHMP4C, SMN1, ARPC1B, ING5, CCL18, TAF1D, ANKFY1, E2F4, RPA1, BLOC1S5, MED24, POLR2A, SRSF2, TUBA1B, EPHA3, ARHGAP1, CPNE4, IRF7, KCNA2, ID2, CRY1, GAR1, SRSF5, CALM3, GTF3C5, CHM, UBE2W, SLX1B, SH2D1B, TADA3, BRK1, UBQLN4, RAD51D, APCS, TRIM35, RET, RPS6KB1, DLG2, CPSF1, LTK, SVIP, FGF4, PELI3, DLG1, RPS6KA3, PPP2R5C, RNF167, DERL2, MIB1, MDFI, PSMC2, TRIM39, EPAS1, PSMA1, LSM7, TSLP, CCL7, PSMD6, E2F3, TIRAP, PCDHA4, PRKAA2, POLR3C, NECTIN1, ARHGAP10, SOCS1, H3C14, CCNB1, POLB, ACTR3, MTUS2, DLG4, TERF2IP, HDAC4, IL12B, ACD, MED18, WBP2, VPS11, CAMK2G, CXCL10, PRKCE, CDC42, MAP3K1, TROAP, GLI1, REL, UBE2I, GAB1, HMOX2, PER2, RPS6KA4, DYNLT4, NCOA1, TLE2, TF, CD93, CD151, CASP6, CRYBB2, GABRR1, SNX2, CASP9, EPHA2, VDR, RBBP7, ACAN, DTX3, KHDRBS1, RPH3A, STX3, TSEN54, TEK, GNG3, NCSTN, RAB5B, FAM124B, FADD, SHANK1, TAF10, UBA52, POU1F1, FANCL, ELSPBP1, TAB1, BCL2L1, SPTAN1, CXCL8, AP3B1, TIMELESS, CTSL, SIN3B, SHB, CD22, BLOC1S1, SNRNP70, HCK, SUV39H1, ITGB1, PSMB1, EIF3G, MEPCE, EIF3L, EPHA7, POLR2F, NPHS1, PSENEN, EPOR, CRYGC, KLC2, GGA1, PELI1, DTL, DBF4, UBXN1, RICTOR, PSMD3, CRKL, COL4A5, TCEA1, PACSIN1, MAVS, IGFBP5, CCL2, BMP4, PIK3R4, SNTB1, CCDC90B, MAPK3, MARK4, NKX2-5, KLF4, AGFG1, KAT2A, TRADD, MDC1, CST3, PRKDC, FGF8, GLS2, TIE1, LIG4, TGFBR3, ADRB2, POLL, HLA-DMB, WASL, TRPC5, RFC1, MED29, MDM2, FKBP3, FGF1, SELENOS, FCGR2A, ENG, SUZ12, GTF2F2, MOB4, VPS33A, MAP1LC3B, UPF1, NPR2, HDAC3, ENKD1, EIF3J, FAS, TRIP4, SUMO2, RAB3C, JUP, MAP2K3, CHMP1B, CDK2, TNFRSF8, GTF2A1, TLR9, CD4, EGF, TOMM40, KRTAP4-12, PEX7, SERPINE1, SYNRG, RPP25, VCP, TINF2, PCNT, DSG1, STAMBPL1, LILRB2, BCL10, PPP4R2, BAX, RRN3, PCGF1, PCSK7, PIAS2, EFNA3, DOK2, PLD1, DDX56, FAAP24, TLR5, RPA4, EXOSC7, POLR1D, PRPF4, DLGAP3, CAND1, RAMP2, TLE5, FGF18, COPA, ATG5, ZNRF1, ATG7, SCMH1, HOMER1, EPN1, SYT7, AP1G2, BFAR, COL13A1, SAP30, CASP7, RBBP5, GATAD2B, ADRM1, GRIN2D, STK3, PSMD10, MKRN3, DCLRE1C, GTF2E2, TOR1AIP2, RBBP4, ACVR1B, HSP90AB1, NPHS2, DZIP3, CLINT1, DAZAP2, IGBP1, CHUK, STAT1, NCOA2, CCT2, IL23A, NHERF2, TNFRSF10A, PPIH
Column: pone.0127968.s014.txt--Protein_B

Paper: PMC4497646 (part 1 of 2)
